Paper: PMC9883134
Source: Rummagene, which extracts columns of genes from supplementary tables. Genes are given as human symbols even where the study used another organism, and not in the table's order.

Column: 41419_2023_Article_5597.nxml--Genes
Caption: was extracted from hUC-MSCs and mouse lung tissues using the TRIzol reagent (Invitrogen), and **1**  Primers used for the amplification of human transcripts by real-time quantitative PCRGAPDHVCAM1ICAM1MMP1MMP2CCL2 (MCP1)CCL5 (RANTES)CCL7 (MCP3)CXCL1 (GRO α)CXCL2 (GRO β)CXCL5CXCL8 (IL8)CXCL12 (SDF1)NGFTGF-β1IGF1EGFFGF2HGFIDO1PGE2TSG6 (TNFAIP6)PD-L1 (CD274)HLA-GPTGES-2
Genes (13): ICAM1, FGF2, MMP1, IDO1, IGF1, VCAM1, HGF, NGF, GAPDH, MMP2, EGF, HLA-G, CXCL5
